Paper: PMC12335898
Gene lists read by software from the paper's tables and supplementary files (Rummagene). Names were converted to human gene symbols, whatever the organism studied; row order is not kept.

Column: CNR2-8-e70311-s001.xlsx-Table_S2-Unnamed_1
Genes (10): ARHGEF26 CDKN2A DNALI1 HMGA1 MYOM1 NPM2 PTGDS RASL11B SAMD12 SEZ6L2

Column: CNR2-8-e70311-s001.xlsx-Table_S2-Unnamed_2
Genes (10): CACNA1H CFAP251 CGNL1 HAS2 HOXB7 MAP7D2 MN1 RNF212 TENM4 WFDC1

Column: CNR2-8-e70311-s001.xlsx-Table_S2-Unnamed_3
Genes (10): ENPP5 F2RL2 HBA2 MFAP4 MMP9 PADI2 RTN4RL1 SERHL2 SUSD3 TNFAIP6

Column: CNR2-8-e70311-s001.xlsx-Table_S2-Unnamed_4
Genes (10): ADRA2A CDKN2A HBA2 HOXB2 LAMC3 LDOC1 PTGDS RNF212 TMEM163 WFDC1

Column: CNR2-8-e70311-s001.xlsx-Table_S2-Unnamed_5
Genes (10): ADTRP AIF1L CPNE7 GABRE HYDIN PCDHGB6 PTGDS RBP1 SDCBP2 TGFB2

Column: CNR2-8-e70311-s001.xlsx-Table_S2-Unnamed_6
Genes (9): FCGR3B GLDN HBA2 HEPH IGF2BP2 MAP7D2 OLFM2 PPP1R9A TMEM176A

Column: CNR2-8-e70311-s001.xlsx-Table_S2-Unnamed_7
Genes (9): CD22 CXCL10 IGF2BP2 MAMDC2 MMP9 PTGDS RASGRF1 RTN4RL1 SH3TC2

Column: CNR2-8-e70311-s001.xlsx-Table_S2-Unnamed_8
Genes (8): CA2 CFAP251 CRIP1 DNALI1 HOXB2 LAMC3 OLFM2 WNT11

Column: CNR2-8-e70311-s001.xlsx-Table_S2-Unnamed_9
Genes (6): CCL28 EDARADD HLA-G MXRA5 RPL17 SULT1A2

Column: CNR2-8-e70311-s001.xlsx-Table_S2-Unnamed_10
Genes (7): ADAM12 CFAP251 F2RL2 HOXB7 MMP9 PTGDS RPL17

Column: CNR2-8-e70311-s001.xlsx-Table_S2-Unnamed_11
Genes (9): BAIAP3 G0S2 GABRE GLDN GYG2 HOXB7 ITPKA OLFM2 QPRT

Column: CNR2-8-e70311-s001.xlsx-Table_S2-Unnamed_12
Genes (10): APLN ARHGEF26 ESM1 GNG7 GPR157 PCSK6 PTGDS RPL9 RTN4RL1 VANGL2

Column: CNR2-8-e70311-s001.xlsx-Table_S2-Unnamed_13
Genes (10): ABCA9 CA2 CCL28 CXCL10 EPHB3 HYDIN LRRN2 MAP7D2 UNC5CL WNT11

Column: CNR2-8-e70311-s001.xlsx-Table_S2-Unnamed_14
Genes (9): CGNL1 COL24A1 FBXO2 GPNMB HBA2 IGF2BP2 MMP9 P2RX1 RBP1

Column: CNR2-8-e70311-s001.xlsx-Table_S2-Unnamed_15
Genes (6): EDARADD HBA2 HLA-G PTGDS RPL17 SULT1A2

Column: CNR2-8-e70311-s001.xlsx-Table_S2-Unnamed_16
Genes (10): CFH DOK7 GLB1L2 INHBB NPM2 PAK6 RNF212 SLC17A9 TMEM37 ZNF578

Column: CNR2-8-e70311-s001.xlsx-Table_S2-Unnamed_17
Genes (10): AMPH CA2 CELSR2 EPHB6 IQSEC3 LDOC1 LRRN2 RNF212 SEMA6A WNT11

Column: CNR2-8-e70311-s001.xlsx-Table_S2-Unnamed_18
Genes (9): APLN GNG7 HOXB7 HYDIN LRRN2 NTN4 PDE6B SYNPO2 TNFAIP6

Column: CNR2-8-e70311-s001.xlsx-Table_S2-Unnamed_19
Genes (10): ADAMTS3 CCL28 CFAP251 FGF11 GSTM5 MAP7D2 PTX3 RGS11 SEMA3B SERINC2

Column: CNR2-8-e70311-s001.xlsx-Table_S2-Unnamed_20
Genes (10): CDKN2A CLIC5 DOK7 F2RL2 HLA-G HOXC4 IQSEC3 RPL9 SIGLEC11 TNC

Column: CNR2-8-e70311-s001.xlsx-Table_S2-Unnamed_21
Genes (8): CBX2 GRIN2C LAMC3 MYOM1 PCDHGB5 PCDHGB6 RBP1 SBK1

Column: CNR2-8-e70311-s001.xlsx-Table_S2-Unnamed_22
Genes (10): BEGAIN CAMK2N2 CAMK4 FCGBP HOXB2 HOXB7 HOXC4 PADI2 RASGRF1 RBP1

Column: CNR2-8-e70311-s001.xlsx-Table_S2-Unnamed_23
Genes (9): ABCC4 CA2 FFAR2 GLB1L2 MFSD2A PTGDS RGS11 SLC2A12 STK32B

Column: CNR2-8-e70311-s001.xlsx-Table_S2-Unnamed_24
Genes (10): CA2 EDARADD GLDN HBA2 HOXC4 IGF2BP2 MAGED4B MAP7D2 PPP1R9A RASGRF1

Column: CNR2-8-e70311-s001.xlsx-Table_S2-Unnamed_25
Genes (6): BCL11A CCDC68 MAGED4B MMP17 QPRT RNF212

Column: CNR2-8-e70311-s001.xlsx-Table_S2-Unnamed_26
Genes (10): COL11A2 F2RL2 GYG2 HBA2 LEF1 LRRN2 PADI2 QPCT SNCA TNC

Column: CNR2-8-e70311-s001.xlsx-Table_S2-Unnamed_27
Genes (8): CA2 CD8B DNALI1 H1-4 HYDIN LAMC3 PKIA WNT11

Column: CNR2-8-e70311-s001.xlsx-Table_S2-Unnamed_28
Genes (10): ADTRP CDKN2A HEPH LAMC3 MMP9 PCDHGB1 PLVAP POU5F1B TRIM7 UBE2QL1

Column: CNR2-8-e70311-s001.xlsx-Table_S2-Unnamed_29
Genes (10): FCGBP FN1 HOXB7 HOXC4 ISM1 ITGB3 MMP9 PCSK6 RGL3 SEMA3C

Column: CNR2-8-e70311-s001.xlsx-Table_S2-Unnamed_30
Genes (9): BCL11A DHCR24 LAMC3 MTCL1 PCDHGB5 PCSK6 RAG1 SP6 WNT4

Column: CNR2-8-e70311-s001.xlsx-Table_S2-Unnamed_31
Genes (8): ADAMTS8 ASRGL1 GABRE HAS2 KCNH3 LRRN2 RGL3 RTN4RL1

Column: CNR2-8-e70311-s001.xlsx-Table_S2-Unnamed_32
Genes (9): CCL28 CDKN2A F2RL2 GSTM5 HAS2 KCNH3 MYH3 PTGDS VCAN

Column: CNR2-8-e70311-s001.xlsx-Table_S2-Unnamed_33
Genes (10): ADAM12 HOXB2 HOXB7 LRRC39 PADI2 PDE6G RTN4RL1 SLC7A8 TNC VCAN
